Gene lists read by software from the paper's tables and supplementary files (Rummagene). Names were converted to human gene symbols, whatever the organism studied; row order is not kept.

Genes (2342): AARS1, AASDHPPT, ABAT, ABCB10, ABCC1, ABCC4, ABCC8, ABCG1, ABCG4, ABHD13, ABHD15, ABHD16A, ABHD17C, ABHD2, ABHD6, ABI1, ABL1, ABR, ABTB2, ACAD11, ACADM, ACAP2, ACBD5, ACBD7, ACCS, ACER2, ACHE, ACLY, ACO1, ACOT11, ACSBG1, ACSL1, ACSL4, ACSL6, ACTN1, ACVR1, ACVR1B, ADAM10, ADAM17, ADAM19, ADAM9, ADAMTS1, ADAMTS15, ADAMTS2, ADAMTSL3, ADAT1, ADCY1, ADCY7, ADCY9, ADD2, ADGRA2, ADM, ADM2, ADNP2, ADORA2B, ADRA1D, ADRA2B, ADRB1, ADSS2, AFAP1, AFAP1L2, AFDN, AFF1, AFF3, AFF4, AFG2A, AGA, AGAP1, AGAP2, AGAP4, AGAP9, AGK, AGO2, AGO4, AHDC1, AHNAK, AHNAK2, AIRIM, AJUBA, AK7, AKAP1, AKAP10, AKAP11, AKAP12, AKAP17A, AKAP6, AKIRIN1, AKNA, AKT3, ALDH1A3, ALDH5A1, ALDH9A1, ALOX15, ALOX5, ALPL, ALS2CL, AMACR, AMBRA1, AMMECR1L, AMN1, AMOTL2, ANGEL1, ANGEL2, ANK2, ANKRA2, ANKRD11, ANKRD13C, ANKRD17, ANKRD27, ANKRD33B, ANKRD34A, ANKRD42, ANKRD6, ANKS1A, ANO6, ANO8, ANXA4, AOC3, AP1AR, AP1S3, APBA1, APLN, APOBEC3B, APOBEC3C, APOL6, APP, APPL1, AQP11, AREG, ARFGAP3, ARFGEF2, ARFGEF3, ARGLU1, ARHGAP21, ARHGAP23, ARHGAP27, ARHGAP29, ARHGAP31, ARHGAP35, ARHGAP44, ARHGEF11, ARHGEF17, ARHGEF18, ARHGEF26, ARHGEF3, ARHGEF40, ARID1A, ARID1B, ARID2, ARID3A, ARID4A, ARID4B, ARID5B, ARL13B, ARL5A, ARL6IP5, ARL6IP6, ARMC1, ARNT2, ARPC5, ARPIN, ARRDC4, ARSJ, ASAP1, ASAP2, ASNS, ASPH, ASXL2, ATCAY, ATF3, ATF6B, ATG2B, ATOH7, ATOSA, ATP11A, ATP13A3, ATP1B1, ATP1B2, ATP2A2, ATP2A3, ATP2B4, ATP6AP2, ATP6V0A2, ATP6V1A, ATP7A, ATP7B, ATP8B1, ATP8B2, ATP8B3, ATP9A, ATP9B, ATRN, ATRX, ATXN1L, AUH, AUTS2, AVL9, AXIN2, AXL, AZIN1, B3GALNT2, B3GAT1, B3GNT2, B3GNT5, B4GALNT1, B4GALT5, B4GALT6, BACH2, BAG3, BAG4, BAHCC1, BAHD1, BAIAP3, BAZ2A, BBS10, BBS2, BCAR3, BCAS2, BCL2L11, BCL2L13, BCL6, BCL9, BCOR, BEND3, BEND6, BEX2, BHLHA15, BHLHE40, BICC1, BICD1, BICD2, BICDL1, BICRAL, BIRC6, BLTP3A, BMAL1, BMF, BMP4, BMP6, BOC, BOD1L1, BPTF, BRCC3, BRD1, BRD3, BRPF1, BRPF3, BSDC1, BSN, BSPRY, BTAF1, BTBD3, BTNL9, BUB1, BUB1B, C12orf75, C14orf132, C17orf58, C1GALT1, C1RL, C1orf226, C2orf69, C2orf72, C3orf18, C3orf80, C4orf46, C5orf24, C6orf62, C9orf40, CAAP1, CACHD1, CACNA1H, CACNA2D2, CACNG7, CACNG8, CALCOCO1, CALML4, CAMK1D, CAMK2G, CAMKV, CAMLG, CAMSAP1, CAND2, CAP2, CAPN2, CAPRIN1, CAPZA1, CARMIL1, CARNS1, CARS1, CAST, CASTOR2, CASZ1, CAT, CBFB, CBL, CBS, CBX4, CBX7, CCDC112, CCDC142, CCDC15, CCDC186, CCDC80, CCDC88C, CCDC93, CCM2L, CCND2, CCNE2, CCNG1, CCNG2, CCNT2, CCNYL1, CCP110, CD164, CD24, CD2AP, CD82, CD8A, CDC14A, CDC14B, CDC42BPA, CDC42BPB, CDC42BPG, CDC42EP3, CDC73, CDCA7, CDH1, CDIN1, CDK13, CDK14, CDK17, CDK18, CDK2AP1, CDK5R1, CDK5R2, CDK8, CDKN1A, CDKN1B, CDKN2B, CDON, CDR2, CDYL, CEBPB, CECR2, CELF1, CELF2, CELF5, CELSR1, CELSR2, CELSR3, CEMIP2, CEP128, CEP170, CEP19, CEP192, CEP44, CEP85, CES3, CETN3, CFAP263, CFAP300, CGN, CHAC1, CHAMP1, CHD6, CHD7, CHM, CHML, CHMP1B, CHMP5, CHORDC1, CHRM4, CHRNA7, CHST1, CHST15, CHST2, CHSY1, CILK1, CIP2A, CIPC, CISH, CIT, CITED2, CLASP1, CLASP2, CLCN3, CLCN4, CLCN6, CLDN12, CLDN23, CLGN, CLIC4, CLINT1, CLIP1, CLIP4, CLMN, CLSTN3, CMTM8, CNBP, CNEP1R1, CNKSR3, CNNM4, CNOT12, CNTNAP1, CNTNAP3, COBL, COL11A1, COL17A1, COL1A1, COL1A2, COL3A1, COL4A1, COL4A2, COL4A3, COL4A5, COL5A1, COL5A2, COL5A3, COL9A3, CORO1C, CORO2A, CORO6, COX11, CPE, CPNE3, CPNE9, CPOX, CPSF6, CPT1A, CRACD, CREB3L1, CREB3L2, CREB3L4, CREBBP, CREBL2, CREBZF, CRIM1, CRK, CRKL, CRLF3, CRY1, CSAD, CSGALNACT2, CSNK1A1, CSNK1G1, CSTF2T, CTBP2, CTBS, CTCF, CTDSP2, CTHRC1, CTNNA1, CTNNA2, CTNNB1, CTNND1, CTR9, CTTNBP2NL, CUX2, CXADR, CXCR4, CYB5D1, CYB5R5, CYFIP1, CYP1A1, CYP26B1, CYP27C1, CYP51A1, CYS1, CYTH3, DAAM2, DACH2, DAGLA, DAPK1, DARS1, DBF4, DBNDD2, DCAF12, DCAF4L2, DCAF7, DCBLD1, DCHS1, DCK, DCLRE1B, DCLRE1C, DCP1A, DCPH1, DCTN1, DCTN4, DCUN1D5, DDAH1, DDIT4, DDR1, DDX21, DDX39B, DDX60, DDX60L, DEK, DENND5A, DENND5B, DENND6A, DENR, DEPDC1B, DEPDC5, DET1, DFFB, DGKD, DHFR, DHFR2, DHTKD1, DHX33, DIABLO, DIAPH3, DICER1, DIDO1, DIP2A, DIP2B, DIP2C, DIPK2A, DIXDC1, DKK1, DKK3, DLAT, DLG5, DLGAP1, DLL1, DLL4, DLX1, DLX2, DLX4, DMXL2, DNA2, DNAAF5, DNAAF9, DNAJA3, DNAJB11, DNAJB6, DNAJB9, DNAJC14, DNAJC6, DNHD1, DNMBP, DNMT1, DNMT3B, DOC2B, DOCK1, DOCK3, DOCK4, DOCK9, DOP1B, DPH1, DPM1, DPPA4, DPY19L1, DPYD, DPYSL2, DR1, DSE, DSG2, DSP, DUSP1, DUSP10, DUSP6, DUSP7, DUSP9, DYRK1A, DZANK1, E2F7, E2F8, EAF1, ECT2, EDC4, EDEM1, EDEM3, EDRF1, EEF2K, EEIG2, EFHD1, EFNA2, EFR3B, EGFR, EGLN1, EHD3, EHMT1, EID1, EID2, EIF3A, EIF3C, EIF3L, EIF4H, ELAPOR2, ELAVL3, ELF4, ELFN2, ELK3, ELL3, ELMO2, ELOVL4, ELOVL5, ELOVL7, EML1, EML2, EML6, EN2, ENO2, ENOSF1, ENPP5, ENTPD2, ENTPD7, ENTREP2, EP300, EPAS1, EPB41, EPB41L2, EPB41L5, EPG5, EPHA2, EPHB1, EPOR, EPS8, EPS8L2, ERAP1, ERBB3, ERCC4, ERCC5, ERFE, ERICH1, ERLIN2, ERN1, ESF1, ESPL1, ESYT2, ETFRF1, ETS2, ETV1, ETV3, ETV5, EVI5, EXOC8, EXPH5, F2R, F2RL1, F3, FAABTP, FAM117A, FAM117B, FAM120A, FAM131A, FAM131B, FAM135A, FAM161A, FAM167A, FAM168A, FAM168B, FAM171B, FAM174A, FAM199X, FAM217B, FAM220A, FAM43A, FAM53A, FAM86B2, FANCF, FARP2, FASN, FAT1, FBLN2, FBLN5, FBN1, FBXL14, FBXL17, FBXL18, FBXL2, FBXL20, FBXL5, FBXL8, FBXO11, FBXO21, FBXO27, FBXO30, FBXO34, FBXO5, FBXO8, FBXW11, FBXW7, FBXW8, FCHSD2, FECH, FERMT1, FGFR1, FGFR2, FGFR3, FHIP1A, FHL1, FHOD3, FKBP9, FLVCR1, FMN2, FMNL2, FMR1, FN1, FNBP1, FNBP1L, FNDC1, FNDC3A, FNIP2, FOXA1, FOXJ3, FOXK1, FOXN3, FOXO3, FOXO3B, FOXO4, FOXRED2, FRAS1, FRAT1, FRMD6, FRY, FSCN1, FUBP1, FUBP3, FYCO1, FYN, FZD1, FZD7, FZD8, G3BP2, GAB2, GABARAPL1, GABBR2, GABRA5, GALNT11, GALNT16, GALNT2, GALNT6, GAN, GANAB, GARRE1, GAS1, GASK1B, GATA3, GATA6, GATAD1, GATM, GCC1, GCC2, GCH1, GCLC, GCLM, GCNT1, GDF15, GDF6, GEM, GEMIN5, GET4, GFI1, GFM1, GFPT1, GFPT2, GGACT, GHITM, GJA1, GJA3, GJB2, GK5, GKAP1, GLCCI1, GLDC, GLI2, GLRB, GLYR1, GMCL1, GMFB, GNA12, GNA13, GNAO1, GNAQ, GNB4, GNE, GNL3L, GOLGA2, GOLGA8A, GOLIM4, GOLM2, GOLPH3, GPAT3, GPATCH8, GPC2, GPC4, GPM6B, GPR157, GPR176, GPR19, GPR27, GPRC5B, GPRIN3, GPT2, GRAMD2A, GRAMD4, GRHL1, GRID2IP, GRIK4, GRIP1, GRIP2, GRPEL2, GRTP1, GSDME, GSE1, GSTCD, GTF2E1, GTF2H3, GTF2I, GTPBP2, GTSE1, GULP1, GZF1, H1-0, H2AC11, H2AC6, H2BC26, H3-3A, HACE1, HASPIN, HAUS6, HBP1, HCN4, HDAC4, HDAC9, HEATR5A, HECA, HECTD4, HEG1, HELLS, HELZ2, HERC1, HERC2, HERC3, HERPUD1, HESX1, HFE, HIC1, HIC2, HIF1A, HINT3, HIP1, HIPK1, HIPK2, HIPK3, HIVEP1, HIVEP2, HK2, HKDC1, HLA-DPA1, HLCS, HMGCR, HMGXB4, HMX3, HNRNPF, HNRNPH1, HNRNPH2, HNRNPK, HNRNPR, HOOK3, HOXA1, HOXA6, HOXA7, HOXB3, HOXB9, HOXC8, HOXD1, HOXD8, HP1BP3, HPCAL4, HPS4, HSPA12A, HSPA1L, HSPA2, HSPA4L, HSPG2, HTR6, HUNK, ICAM5, ICE1, ID4, IER5, IFIH1, IFNLR1, IFT140, IFT70A, IGDCC4, IGF1R, IGF2BP2, IGF2BP3, IGF2R, IGFBP3, IGFBP7, IGFBPL1, IGSF1, IGSF3, IGSF9B, IKBKG, IKZF4, IKZF5, IL1RAPL1, IL21R, IL22RA1, INAVA, INCENP, INPP4A, INSIG1, INSR, INTS2, INTU, IQANK1, IQCJ-SCHIP1, IQGAP3, IQSEC2, IRAK2, IREB2, IRF2BPL, IRS1, IRS2, IRX5, ISM2, ISOC1, ITGA2, ITGA6, ITGAV, ITGB1, ITGB4, ITGB8, ITM2B, ITPR1, ITPR3, ITPRID2, ITPRIP, ITSN1, ITSN2, JAG1, JAG2, JAK3, JAKMIP1, JARID2, JCAD, JDP2, JMJD7-PLA2G4B, JMY, JPH1, JRK, KALRN, KANK1, KANK2, KANSL1, KASH5, KAT6B, KATNBL1, KATNIP, KAZN, KBTBD11, KBTBD6, KBTBD7, KCNC1, KCNH1, KCNH4, KCNH5, KCNK15, KCNK9, KCTD12, KCTD18, KCTD19, KCTD5, KDM1B, KDM2B, KDM3B, KDM4A, KDM4C, KDM5B, KDM5C, KDM6B, KHDRBS1, KIAA1549, KIAA1671, KIDINS220, KIF13A, KIF13B, KIF14, KIF16B, KIF18B, KIF1A, KIF1B, KIF21B, KIF24, KIF26A, KIF3A, KIF3C, KIF5A, KIF5B, KIRREL1, KIRREL2, KITLG, KLF10, KLF13, KLF3, KLF4, KLF5, KLF7, KLF9, KLHL20, KLHL21, KLHL24, KLHL29, KLHL36, KLLN, KLRG1, KLRG2, KMT2A, KMT2C, KMT2D, KMT2E, KRABD5, KREMEN1, L1CAM, L3MBTL3, LACTB, LACTB2, LAMB1, LAMC1, LAMP2, LAMP3, LARP1, LARS2, LATS1, LATS2, LBH, LBHD1, LBR, LCA5, LCMT2, LDB1, LDLR, LDLRAD3, LEF1, LEMD3, LGI4, LGR4, LHFPL6, LHX1, LHX6, LIFR, LIMA1, LIMS1, LIN52, LINGO1, LIPG, LLGL1, LMAN1, LMNB1, LMO7, LMTK1, LMTK2, LNX2, LOC102724159, LOC102724560, LOC400499, LONRF1, LONRF2, LOXL2, LOXL3, LPIN1, LPIN2, LPIN3, LRATD2, LRBA, LRCH4, LRIF1, LRIG1, LRP1, LRP11, LRP12, LRP4, LRP5, LRP8, LRRC10B, LRRC32, LRRC37A2, LRRC40, LRRC58, LRRC8B, LRRFIP1, LSM14B, LTBP1, LTBP2, LYN, LYPLA1, LYPLAL1, LYRM7, LYSMD2, LZTS1, M6PR, MAD2L1, MAFG, MAGEA1, MAGEA3, MAGEA4, MAGEB6, MAGEC2, MAGEE1, MAGEF1, MAGI1, MAGT1, MAMDC2, MAML1, MAML3, MAMLD1, MAN1C1, MAN2A2, MAN2B2, MAP2K1, MAP3K13, MAP3K21, MAP4K3, MAP6D1, MAP7, MAP7D2, MAPK15, MAPK4, MAPK6, MARCHF3, MARCHF7, MARCHF8, MARCKS, MARF1, MARK1, MARS2, MARVELD3, MAST4, MAT1A, MAT2B, MATCAP2, MATN3, MBNL2, MBOAT1, MBTPS1, MCAM, MCC, MCCC2, MCF2L, MCF2L2, MCIDAS, MCM10, MCM4, MCM9, MDC1, MDM2, MED12, MED12L, MED13L, MED14, MEF2C, MEGF11, MEIOC, MEIS2, MEMO1, MERTK, MEX3B, MEX3C, MEX3D, MFN2, MFNG, MFSD6, MGAT2, MGAT3, MGME1, MIB1, MICAL3, MICB, MICU2, MID1IP1, MIDEAS, MIGA1, MINDY1, MINDY2, MINPP1, MIS18A, MIS18BP1, MKRN1, MKRN2, MKX, MLLT11, MMD, MMP14, MN1, MNMIP1, MNT, MOAP1, MOB1B, MOCOS, MOCS3, MON1B, MPDZ, MPHOSPH9, MPLKIP, MPP7, MR1, MRTFB, MSANTD7, MSH5, MSN, MST1R, MTCL1, MTDH, MTFR1, MTHFD2, MTMR1, MTMR11, MTMR12, MTMR3, MTMR4, MTPN, MTR, MTRR, MTSS1, MTURN, MTUS2, MUC3A, MXD1, MXRA7, MYBL1, MYC, MYCBPAP, MYCL, MYEF2, MYH10, MYH9, MYLIP, MYLK, MYO10, MYO15B, MYO18A, MYO1B, MYO1D, MYO1E, MYO5A, MYO5B, MYOD1, MYOF, MYOM1, MYORG, MYRF, MYRIP, MYT1, NAA16, NAB1, NABP1, NACC2, NAF1, NALF1, NAP1L2, NAP1L3, NARS1, NATD1, NBEA, NBPF10, NBPF15, NBPF26, NBPF3, NBPF8, NBPF9, NCAPD2, NCAPD3, NCAPG2, NCAPH, NCEH1, NCK1, NCK2, NCOA2, NCOA7, NCOR1, NCR3LG1, NDE1, NDRG1, NDRG4, NEK2, NEK7, NEK9, NEO1, NEURL1B, NEURL2, NF1, NFAT5, NFATC1, NFE2L2, NFIX, NFKB1, NFXL1, NGFR, NGRN, NHLRC2, NHSL1, NHSL2, NIBAN1, NID1, NINL, NIPA1, NIPSNAP1, NKD1, NKX2-1, NLGN4X, NLK, NNT, NOCT, NOD2, NOS1AP, NOS2, NOTCH1, NOTCH2, NOTCH3, NPC1, NPHP4, NPTN, NPTX1, NPTX2, NR2C2, NR2F1, NR2F2, NRARP, NRBP2, NSD2, NSMCE3, NTM, NTN1, NTN4, NTNG2, NUAK2, NUDCD2, NUDT10, NUDT4, NUF2, NUMB, NUP153, NUP54, NUP58, NUPR1, NUS1, NUSAP1, NUTM2A, NXNL2, NXT2, NYAP1, NYNRIN, OAS1, OAS3, OAT, OCLN, OGFOD2, OLFML2A, OPRL1, OSBPL10, OSBPL11, OSBPL5, OSMR, OSTC, OTOL1, OTUD1, OTULINL, PABPC5, PACSIN1, PACSIN2, PAFAH2, PALD1, PALLD, PAN2, PANX2, PAPSS1, PAPSS2, PAQR3, PAQR8, PARD6B, PARG, PARM1, PARP1, PARP4, PASK, PATL2, PAWR, PAX5, PAX9, PAXIP1, PBX3, PCDH1, PCDHGA9, PCDHGB5, PCDHGB6, PCDHGC3, PCF11, PCGF6, PCK2, PCMTD2, PCNP, PCNX2, PCSK6, PCTP, PCYOX1, PDCD4, PDCD6IP, PDE12, PDE4C, PDE5A, PDGFC, PDGFRB, PDHX, PDIA6, PDLIM3, PDP1, PDP2, PDPK1, PDXDC1, PDXP, PDZD7, PDZD8, PEAK1, PELI1, PELI2, PER2, PER3, PERP, PEX13, PFAS, PFKFB3, PFKFB4, PFKM, PFKP, PFN2, PGF, PGK1, PGM2L1, PHACTR2, PHC3, PHF12, PHF13, PHF2, PHF21B, PHF24, PHF8, PHLDB2, PHLPP2, PIAS3, PIGA, PIGO, PIK3AP1, PIK3C2A, PIK3C2B, PIK3CB, PIK3CD, PIK3IP1, PILRB, PITX2, PJA1, PJA2, PKD2, PKN2, PKP2, PLCG1, PLCG2, PLCH1, PLCXD1, PLEKHA1, PLEKHA3, PLEKHA5, PLEKHA7, PLEKHB2, PLEKHF2, PLEKHG1, PLEKHG4, PLEKHH1, PLEKHH2, PLEKHM3, PLIN1, PLPP3, PLTP, PLXNA1, PLXNB3, PLXND1, PM20D2, PMAIP1, PMM2, PMS2, PNMA1, PNMA2, PNMA8A, PNPLA3, PNPLA5, PNRC1, PNRC2, PODXL, POGLUT3, POLG, POLR3E, POM121L2, POMK, POU3F1, PPARA, PPARG, PPARGC1B, PPFIA1, PPFIA4, PPL, PPM1B, PPM1E, PPM1J, PPM1L, PPP1CB, PPP1R12A, PPP1R15B, PPP1R16B, PPP1R1B, PPP1R2, PPP1R26, PPP1R3B, PPP2CB, PPP2R2C, PPP3CA, PRAG1, PRDM10, PRDM16, PRDM2, PRDX3, PREX1, PRICKLE1, PRKAA1, PRKAR2A, PRKAR2B, PRKCE, PRKCH, PRKDC, PRMT6, PRNP, PROB1, PRPF39, PRR14L, PRR5-ARHGAP8, PRSS12, PSAT1, PSMA6, PSPH, PSTPIP2, PTCH1, PTGER4, PTGES, PTGES3, PTGFRN, PTGIS, PTK2, PTK2B, PTPDC1, PTPN1, PTPN11, PTPN12, PTPN13, PTPN21, PTPN3, PTPN5, PTPRE, PTPRF, PTPRG, PTPRM, PTPRS, PTPRU, PUM1, PURA, PWWP2A, PXK, PXYLP1, PYURF, QKI, QNG1, QPCT, QPRT, R3HDM1, RAB11FIP1, RAB11FIP2, RAB23, RAB28, RAB29, RAB33B, RAB37, RAB3B, RAB3GAP2, RAB43, RAB6A, RAB6B, RAB7A, RAD21, RAD23B, RAD51AP1, RAD52, RAD9B, RAI1, RALBP1, RALGAPA2, RAP1GAP2, RAP2C, RAPGEF1, RAPGEF2, RASA1, RASA3, RASAL2, RASD2, RASGEF1A, RASSF2, RASSF3, RASSF5, RAVER1, RB1, RBL2, RBM12, RBM12B, RBM24, RBM26, RCAN1, RCAN3, RCBTB1, RCCD1, RCOR1, RCOR2, RDH11, RELL1, RERE, RERG, REST, RET, RETSAT, REV3L, RFFL, RFPL2, RFTN1, RFX3, RFX5, RFXAP, RGL1, RGMB, RGS5, RHOBTB3, RHOQ, RHOU, RHPN2, RIC1, RIMS3, RIPK4, RNASEH1, RNF11, RNF111, RNF138, RNF144A, RNF168, RNF19A, RNF213, RNF227, RNF31, RNF4, RNF44, RNF6, RO60, ROBO1, ROCK1, ROR2, RORB, RPAP1, RPRD1B, RPRD2, RPS6KA2, RPS6KA3, RPS6KA5, RREB1, RRN3, RRP1B, RSPRY1, RSRP1, RTEL1, RTL1, RTL6, RTN4, RUBCN, RUFY2, RUFY4, RUNDC1, RUSC2, RYBP, RYK, S1PR1, S1PR3, SACK1D, SACK1G, SALL1, SALL2, SAMD4A, SAMD8, SARAF, SARS2, SART3, SASH1, SATB2, SAXO3, SBNO1, SCAF8, SCARF1, SCART1, SCD, SCD5, SCIN, SCLT1, SCML1, SCN4B, SCOC, SCRN3, SCUBE1, SDCBP, SDE2, SDK1, SDK2, SEC22B, SEC22C, SEC23A, SEC24A, SEC24B, SEC24D, SEC63, SECISBP2L, SEL1L3, SEMA3C, SEMA3D, SEMA4A, SEMA4C, SEMA4D, SEMA7A, SEPHS2, SEPTIN10, SEPTIN5, SEPTIN8, SERINC5, SERPINE1, SERPINE2, SESN2, SETD5, SETD7, SFMBT2, SFT2D2, SGCE, SGCG, SGMS1, SGPL1, SGPP1, SH2B3, SH3BP4, SH3BP5, SH3D19, SH3GL2, SH3PXD2B, SH3RF1, SH3YL1, SHANK1, SHISA2, SHISAL1, SHOX2, SHROOM2, SHROOM3, SHTN1, SIAE, SIAH1, SIK2, SIMC1, SIN3A, SINHCAF, SIPA1L3, SIX1, SIX4, SKI, SKIDA1, SLAIN1, SLC12A2, SLC12A6, SLC15A4, SLC16A1, SLC16A13, SLC16A3, SLC16A6, SLC17A7, SLC19A2, SLC1A4, SLC23A2, SLC24A1, SLC25A15, SLC25A24, SLC25A32, SLC25A37, SLC25A40, SLC25A43, SLC25A46, SLC26A2, SLC35A3, SLC35E1, SLC35E2B, SLC35F2, SLC35F5, SLC36A1, SLC37A3, SLC38A1, SLC39A10, SLC39A14, SLC39A6, SLC41A3, SLC43A1, SLC4A7, SLC4A8, SLC5A5, SLC6A17, SLC6A6, SLC6A9, SLC71A1, SLC71A2, SLC7A1, SLC7A11, SLC7A5, SLC7A8, SLC8A2, SLC9D1, SLCO5A1, SLFN11, SLFN13, SLIT2, SLITRK5, SLMAP, SLX4, SMAD1, SMAD7, SMAD9, SMARCAD1, SMARCC2, SMC1A, SMC4, SMC6, SMCR8, SMG1, SMIM10L2A, SMIM10L2B, SMIM14, SMIM15, SMIM38, SMPD4, SMURF1, SNAI3, SNAP23, SNAPC3, SNED1, SNIP1, SNN, SNRK, SNRNP27, SNX10, SNX16, SNX18, SNX19, SNX3, SNX30, SNX9, SOCS2, SOCS3, SOCS4, SOCS6, SOCS7, SORBS1, SORL1, SOWAHA, SOWAHC, SOX13, SOX2, SOX4, SOX5, SOX6, SP2, SP4, SP9, SPAG1, SPAG9, SPAST, SPATA13, SPATA25, SPEN, SPG11, SPHK1, SPIDR, SPIN1, SPIN4, SPINT2, SPMIP1, SPRED1, SPRED2, SPRY1, SPRY2, SPRY4, SPTB, SPTBN1, SPTLC1, SPTSSA, SQLE, SRC, SRCIN1, SREBF2, SRGAP2B, SRGAP2C, SRP9, SRPK1, SRPK2, SRPX, SRRM1, SRSF11, SRXN1, SS18L1, SSH1, ST3GAL1, ST6GAL1, STAM, STAT1, STAU1, STC2, STK24, STK26, STK3, STK35, STK4, STOM, STOX2, STRN3, STT3B, STYK1, SUCLG2, SULF2, SUMF1, SUMO1, SUN1, SUN2, SUSD5, SUSD6, SUZ12, SVIL, SWAP70, SYBU, SYN2, SYNE1, SYNE2, SYNE3, SYNGAP1, SYNJ1, SYNM, SYNPO, SYNPO2, SYT11, SYT2, SYT7, SZT2, TAB3, TACC2, TADA1, TAF1, TAF4, TAF4B, TAF5L, TANC1, TANC2, TAOK3, TAS1R1, TASOR2, TASP1, TBC1D14, TBC1D23, TBC1D2B, TBC1D4, TBC1D8, TBCCD1, TBL1X, TBX3, TCAF1, TCAF2, TCEAL1, TCEAL9, TCERG1, TCF12, TCF20, TCF7L2, TCFL5, TCHP, TEAD1, TEKTIP1, TENM1, TENM2, TENM3, TENT2, TENT4A, TEP1, TESK2, TET1, TET3, TEX2, TFAM, TFCP2L1, TFG, TGFBI, TGFBR1, TGFBR3, TGIF1, TGIF2LX, TGM2, TGOLN2, THAP5, THBS1, THEMIS2, THSD1, THSD4, THTPA, TIAM1, TIGAR, TIMELESS, TJP1, TJP2, TJP3, TLE1, TLN1, TLN2, TLNRD1, TM9SF1, TM9SF2, TMED8, TMEFF1, TMEM102, TMEM106B, TMEM116, TMEM123, TMEM128, TMEM130, TMEM131, TMEM135, TMEM150C, TMEM161B, TMEM164, TMEM165, TMEM170A, TMEM209, TMEM230, TMEM243, TMEM245, TMEM25, TMEM263, TMEM33, TMF1, TMIE, TMOD2, TMOD3, TMPO, TMT1A, TMTC4, TMX1, TMX3, TNFAIP3, TNFRSF10A, TNFRSF10B, TNFRSF1B, TNFRSF21, TNIK, TNKS, TNPO3, TNRC18, TNRC6A, TNRC6B, TNS1, TNS3, TNXB, TOB1, TOB2, TOP1, TOPBP1, TOR1B, TOX, TP53BP2, TP53I11, TP53TG3D, TPBG, TPPP, TRA2B, TRAF3, TRAK1, TRAM2, TRERF1, TRIB3, TRIM23, TRIM25, TRIM32, TRIM35, TRIM45, TRIM46, TRIM5, TRIM56, TRIM59, TRIM68, TRIM9, TRIO, TRIP13, TRMT1L, TRMT61B, TRRAP, TSC22D1, TSC22D2, TSC22D3, TSHR, TSHZ1, TSNAX, TSPAN13, TSPAN18, TSPYL1, TSPYL4, TSSK6, TSTD2, TTC28, TTC31, TTC32, TTC39B, TTC5, TTC7B, TTF2, TTYH2, TTYH3, TUB, TUBB2B, TUBB3, TUBB8, TUBB8B, TUBE1, TUBGCP3, TUFT1, TULP4, TUT4, TXNDC5, TXNRD1, TYMS, UBA2, UBASH3B, UBE2D1, UBE2E1, UBE2E2, UBE2O, UBE3B, UBE3C, UBE4B, UBN1, UBP1, UBQLN2, UBR4, UCHL5, UGDH, UHRF1, ULBP2, ULBP3, ULK2, UNC119B, UNC5A, UNC5B, UPK1A, URB1, URB2, USH1G, USP1, USP10, USP18, USP35, USP42, USP43, USP44, USP46, USP53, USP54, USP6NL, UTP14C, UTRN, UXS1, VANGL2, VASH2, VAV2, VCAN, VCL, VDR, VEGFA, VHL, VIPR1, VLDLR, VPS13C, VPS4B, VSIR, VWA5A, VWA8, WASF1, WASF2, WASF3, WASHC4, WBP1, WBP11, WDFY1, WDFY3, WDR11, WDR20, WDR31, WDR37, WDR44, WDR45B, WDR86, WDTC1, WIPI1, WLS, WNT3, WNT5A, WNT8B, WNT9A, WRNIP1, WWC1, WWC2, WWTR1, XIAP, XKR9, XPC, XPR1, YAP1, YEATS2, YEATS4, YES1, YIPF4, YPEL1, YPEL2, YTHDC1, YTHDF3, YWHAG, YWHAQ, YY1, ZBED4, ZBTB12, ZBTB18, ZBTB2, ZBTB21, ZBTB22, ZBTB25, ZBTB3, ZBTB38, ZBTB40, ZBTB43, ZBTB46, ZBTB7B, ZC3H12C, ZC3H4, ZC3HAV1L, ZCCHC14, ZCCHC8, ZDBF2, ZDHHC20, ZFAND4, ZFAND6, ZFAT, ZFP36, ZFP36L1, ZFP36L2, ZFP69B, ZFR, ZFYVE26, ZHX2, ZIC5, ZKSCAN1, ZKSCAN7, ZMIZ1, ZMYND8, ZNF101, ZNF106, ZNF107, ZNF143, ZNF185, ZNF2, ZNF217, ZNF23, ZNF236, ZNF250, ZNF273, ZNF274, ZNF280B, ZNF280C, ZNF281, ZNF292, ZNF302, ZNF319, ZNF326, ZNF333, ZNF367, ZNF382, ZNF395, ZNF407, ZNF425, ZNF445, ZNF45, ZNF462, ZNF471, ZNF503, ZNF516, ZNF519, ZNF529, ZNF532, ZNF543, ZNF551, ZNF594, ZNF595, ZNF596, ZNF608, ZNF646, ZNF664, ZNF680, ZNF687, ZNF697, ZNF70, ZNF718, ZNF736, ZNF746, ZNF786, ZNF8, ZNF827, ZNF830, ZNF862, ZNF92, ZNRF2, ZNRF3, ZSCAN18, ZSCAN20, ZSCAN29, ZSWIM3, ZSWIM4, ZSWIM5, ZSWIM6, ZXDA, ZXDB, ZYG11B
Column: jcav12p5181s1.xlsx-工作表5-AccID
Caption: Supplementary data  Click here for additional data file

Paper: PMC8317529 (part 4 of 5)
